Paper: PMC4210916
Gene lists read by software from the paper's tables and supplementary files (Rummagene). Names were converted to human gene symbols, whatever the organism studied; row order is not kept.

Column: nutrients-06-04273.pdf-2-Unnamed_1
Genes (16): HDAC10 HDAC11 HDAC3 HDAC4 HDAC5 HDAC6 HDAC7 HDAC8 HDAC9 SIRT1 SIRT2 SIRT3 SIRT4 SIRT5 SIRT6 SIRT7
